Gene lists read by software from the paper's tables and supplementary files (Rummagene). Names were converted to human gene symbols, whatever the organism studied; row order is not kept.

Genes (1683): STC1, AMBN, ADM5, MEPE, GATD1, PVR, CHRDL1, WNT5A, CNMD, DKK1, ADM2, PSG4, KLK14, PDGFB, REN, TFF1, PTPRZ1, FDCSP, PRLH, PPY, FBLN5, MMP1, PSG9, PRB1, CILP, BGLAP, SCGB1D2, NELL2, SPARC, GPI, MMP21, MFAP5, RETN, SPINT3, OC90, FGF18, PCSK1N, C1QTNF4, F5, TSHB, MAN2B2, VIP, CFHR3, CCN2, KCP, EGFR, FGF5, PTX4, CLEC18B, HHIPL2, C6, PSORS1C2, RSPO3, BPIFC, ADAMTS4, IAPP, C2orf66, DEFB131B, COMP, GHRL, LAMB3, ZP3, SEMA3A, INHBB, SERPINE2, SCGB1C2, LIPF, OLFM1, ADAMTS2, GDF11, TPSB2, FBN2, PRG3, IMPG1, COL26A1, EDN1, AIMP1, TXNDC16, C4B, SMPDL3A, LTBP2, KLK11, KRTDAP, SPACA5B, CSN2, WNT3A, ITIH6, KERA, FGF7, FETUB, IL31, FN1, UCN3, PCSK2, S100A13, CES4A, PEBP4, COL6A5, SPP1, BMP4, MATN3, PNLIPRP3, RARRES2, BLTP2, C16orf89, FGF4, SFTPA1, MMP2, CLEC3B, IL26, IL12A, MISFA, LTF, CCL19, WFDC6, P4HB, HBEGF, IL36G, ANGPT4, CEMIP, CCL26, LGI1, CPXM2, OVCH1, LY86, CLPSL2, IL6ST, AGT, LYZL6, VASH1, LYZL2, CSH1, IL1B, THSD7A, PF4, LY96, EPCIP, C1QTNF6, ADAMTS3, BPIFA1, CSH2, IL22RA2, AHSG, CST2, COL9A3, PTH, LCN2, ECRG4, PRB2, MASP1, PYY, MUC20, FCER2, IGFALS, ERAP1, A2ML1, LAG3, DHRS13, WNT11, UCMA, TNFSF12, PRADC1, KISS1, FSHB, WNT7B, LALBA, APCS, ACP7, TNFRSF1B, C1QTNF12, HRG, ADAMTS13, PLA2G2C, COL6A1, KLK4, COL12A1, MMP26, IGFBP1, RNASE7, SPINK5, BTBD17, PLA2G12B, BCAN, TWSG1, APOA4, UMOD, IL33, EPO, LIPN, CHAD, GSN, EPPIN-WFDC6, CCL14, SPINK13, MUC6, FAM3C, IL17A, SEMA3F, ANGPTL3, DEFB106A, BTC, BMP8B, REG1A, COL8A2, ERAP2, PTGDS, CPAMD8, CBLN4, MMP20, SPINK7, BPIFA2, GFOD1, C8G, DRAXIN, FGF6, LOXL2, MMP12, PATE4, NAPSA, ACP3, SMOC2, FGF21, C9orf72, LYG1, LRRC17, MUC7, CRHBP, COL17A1, ACAN, DEFB103A, CCDC80, ITIH1, PRSS8, IGF2, DCN, MMP3, PRSS51, IFNA13, ADGRE3, IFNB1, NOTUM, CD40LG, C1QTNF3, PNLIP, APOD, POSTN, SHE, MUC4, CREG1, COL22A1, SPARCL1, DHRS4L2, PCDHA10, TNFSF15, CRELD2, OTOA, TREML4, HAPLN4, PSG8, LPA, PTX3, COL16A1, HHIP, GPX7, TNC, CHI3L2, PRSS53, BPIFB4, CTSB, ADAMTS6, CGB3, SAA2, LHB, TMEFF2, IFNA7, NPY, TF, GREM1, GDNF, CLEC11A, INSL6, GH2, ADCYAP1, MGP, LPL, ART4, PLAC9, NDP, ADAMTSL3, FGFBP3, SERPINA3, GDF2, SCGB2B2, PON3, IGFBP6, WFDC10B, MEP1B, RNASE3, CORT, WNT5B, HAPLN1, MATN1, EDN2, C2, F2, SPATA20, LACRT, PI3, IL23A, KLK3, AMELX, FGFBP2, PAEP, IL22, FSTL1, IFNA10, APOC4, REG3A, NRG1, CCDC134, CRISPLD1, NDNF, WNT10A, ENDOU, HPX, APOC3, BMP8A, RETNLB, PCDH12, LOXL4, NOTCH2NLA, CYB5D2, GKN2, CCL8, LTBP3, ADAMTS9, FGF2, PROZ, PCSK1, COLQ, IL32, CTHRC1, LAD1, PRELP, FLT1, ZPBP2, C1QTNF9B, MSMP, PSG3, CXCL5, PLA2G1B, CCDC126, AMH, ALKAL2, RNASE10, DIPK2A, CPB2, RSPO2, ANGPTL5, MYDGF, DNASE1L2, MISO1, FAM3A, PLA2R1, DEFB136, THPO, CER1, LGALS3, SRPX, HTN3, C2orf69, DEFB108B, ACR, EMILIN2, DEFB114, SORL1, WNT7A, GLIPR1L1, MMP17, ELANE, CSF2, THBS2, CLEC19A, VIT, PIBF1, SNED1, MUC13, PSG1, CPQ, CBLIF, NPB, GLT1D1, CCL11, MMP8, CALCB, GDF6, AMTN, IFNA14, SBSPON, CCL22, TFRC, A1BG, PON1, ZP1, NPS, F12, NXPH4, HMCN2, SERPINA7, ADM, MUC5B, IL13, NTS, C1RL, PLA2G2E, IL17C, GPX6, IL4, LEFTY2, CCN5, CHI3L1, ANGPTL7, RNASE13, C4BPA, OTOR, LECT2, DEFB4A, HP, RGMA, SPAG11A, PRSS12, COL8A1, IBSP, PSPN, TUFT1, APOC1, CPA3, TRH, ADAMDEC1, MUC16, PLA2G7, CFI, MMP7, IFNL1, TEK, INSL4, CCL15, IL25, ADAMTS10, SELENOP, IFNA1, MEGF6, GREM2, CKLF, INS-IGF2, STC2, FGF8, STATH, AFM, RAET1G, SERPIND1, KLK12, INHBA, LYZL1, PRSS1, FGF23, VTN, ADAMTSL1, IGFBP5, AGRP, KLK8, LOX, OLFM4, IL4R, OOSP4A, CSN1S1, FAM3B, COL11A2, SMPDL3B, INSL5, CPA1, CMA1, R3HDML, SHBG, CA6, LEP, CGA, TGFBI, NRG2, LAMA5, COL4A6, TEX101, FOLR2, CRISP2, CLEC18A, ENTPD6, NECTIN4, VWCE, CSF3, CHRDL2, KL, MMRN1, FBLN2, ADAMTS8, SFRP1, PSG2, OBP2B, SLAMF1, RNASE2, NICOL1, PRSS36, ADGRG1, FAS, CST6, HMCN1, ADAMTS16, TINAGL1, C4BPB, NXPH3, CXCL6, BMP1, ITLN2, PGC, HYAL3, NECTIN1, IFNG, FREY1, QSOX1, AMY2A, CILP2, A2M, IL9, SCG3, APOM, CST3, NUCB2, TAFA4, ALB, GC, C1QL3, WFDC5, LIPI, DEFB104B, MANF, ADAMTSL2, PLOD3, PRSS27, CCDC70, CLCF1, MIA, IGIP, PLA2G10, WFIKKN2, GLDN, IL18, HAPLN3, RELN, EBI3, APOL4, ASTL, NOG, IGLL5, LILRA2, C1QTNF7, LIF, NPFF, ITIH2, CRISP1, SFTPA2, NRG3, GAST, VSTM1, ACE, PDGFRL, TENT5B, THBS1, SCG2, ANOS1, ANXA1, AADACL2, KLK5, PRH2, FCGR3B, OBP2A, S100A12, SEMG2, LGI2, UQCC6, PLA2G2D, LCN1, LCN9, NT5DC3, SERPINF1, SPINT1, COL5A1, SCGB3A1, EPPIN, EDIL3, BSPH1, MSMB, IFNA16, CXCL9, FAM3D, LY6G5B, IL20, SPINK1, NODAL, ANXA2, CRISPLD2, LAMB2, CRH, PON2, FGB, TSKU, PSG7, TEX264, FGFBP1, DEFB130B, IL7, SCT, PRR27, DEFB1, CCK, C7, NTF4, NRN1L, SEMA3B, WFDC9, PLG, APOA1, ADAM28, APOF, COLEC10, CNDP1, CYTL1, FLT4, GDF7, ARSI, CREG2, GDF9, BMP7, CATSPERG, PTK7, NPVF, MMRN2, NGF, CHSY1, BMPER, IL1R1, LAMA4, LTBP4, ADAMTSL5, DIPK2B, CFB, IL4I1, LIPH, PCSK9, VEGFC, MUC5AC, FGF19, CFD, BPIFA3, DEFB126, C17orf67, RNASE11, NTN3, PSAPL1, PTHLH, IFNAR2, COL6A3, VEGFD, PRSS3, IL3, TPSAB1, CCL21, KLK1, IGLON5, NENF, WNT9B, RLN1, ANGPTL4, SOD3, LCN10, MMP10, ARSK, SMIM43, SDC4, C1S, CRP, PGLYRP1, PIP, FGF20, PRL, CETP, PI16, TULP3, LIPG, QRFP, IFNE, PATE3, COL27A1, CCL7, FRZB, OIT3, PCSK5, SERPINA10, CCL16, PF4V1, LIPC, MUC1, CHIT1, CCL3, SERPINA5, OTOG, SCGB2A2, SDC1, GDF15, APOB, CLEC18C, CST5, LGI3, REG4, SLIT1, EGFL6, COL3A1, CDCP2, LGALS1, FBN1, SPP2, ACE2, CCL23, TNF, WFDC1, WFDC10A, SFTA2, CXCL16, IGFL1, NRTN, PRSS22, CXCL2, COL19A1, DHRSX, PLAC1, PRSS33, KLKB1, LCN15, IL36B, S100A9, CEL, CPN2, PCDHA1, POMC, CSN3, VSTM2L, CTRB2, LEPR, REG1B, PRAP1, IL11, SERPINA9, SPINT4, CFHR1, CFHR2, NXPE4, AKR1B10, MBL2, TG, JCHAIN, GPHA2, MMP11, HHIPL1, HTRA1, EMID1, SPACA5, MFAP4, C1QL2, LBP, MZB1, DEFB118, PCOLCE, IFNK, ENTPD5, GPX5, SERPINI1, ISM2, APOA2, FAM20C, COL4A3, LCN12, C1QC, METRN, LAMC1, NPTX1, RNASE1, SERPINE3, FCN3, IL2, PODNL1, GAL, TNFSF11, GRP, MMP19, IFNA8, LIPK, SERPINI2, AEBP1, SCUBE2, PCSK6, ASPN, SBSN, PDGFD, PDYN, GNLY, ASIP, LILRA5, OMD, VSTM4, RNASET2, WNT9A, IGFL4, CTSD, ORM1, AMY1A, TNFRSF1A, FBLN1, LTA, GHR, CFP, VGF, SFRP5, FGF16, INS, CCBE1, ENDOD1, AOAH, FCGR3A, SPMIP8, ZG16, PILRA, S100A7, ITGBL1, PAPPA2, GPHB5, CDNF, SLURP2, RNASE8, ERBB3, PRSS38, ISLR, C22orf15, CPB1, CCN4, GPR15LG, TIMP1, ODAPH, SPOCK2, GASK1A, FCN1, RS1, IL15, FTCDNL1, AZGP1, JAM3, XYLT2, TFF3, KLK9, BGN, CCL17, MMP28, COL18A1, C9, IL17D, NRP1, PRTN3, DEFB112, CCN6, MIF, THEM6, LYZL4, SLPI, SCGB1D1, IL15RA, ANKDD1A, CSHL1, QPCT, CELA2A, PM20D1, CCL4L2, CCL20, CD44, LOXL3, PRSS35, PMCH, CBLN2, DEFA4, SERPINA11, DMKN, DEFB107B, SERPINA6, DEFB131A, GUCA2A, ADAMTS15, ADAMTS19, IL17B, HSPG2, VWA5B1, TBL2, ABHD15, WFDC11, GKN1, GLB1L2, NXPH1, CPA4, BTD, CCL24, LYG2, PRSS57, KNG1, SFTPC, OLFM3, IL10, TFPI, IGFBPL1, PLA2G3, ECM1, CGB7, IFNL3, PTN, IL5, COL21A1, NXPE3, DEFB4B, GDF3, MATN2, TTC9B, ERFE, ENPP3, EGFLAM, CST9L, ADGRB1, PLGLB2, RNPEP, C4A, CRISP3, VWA1, EREG, XYLT1, EFEMP1, CD40, DMP1, IGFL3, PLAU, SERPINF2, GNRH1, PROS1, BMP2, GPX3, NRP2, FAP, ZPBP, TNXB, TNFAIP6, PKDCC, ARB2A, COL15A1, CPXM1, DEFB116, PRSS23, SCGB1C1, COCH, C14orf93, ADAMTS18, APOO, CNTN2, DEFB113, HGF, VASH2, DHRS7C, SMR3B, CXCL11, HTRA3, SPX, SLIT3, WNT1, PROK2, GNRH2, APOH, IL33R, IFNA5, GZMH, GFOD2, LUM, AMY2B, PGLYRP3, SMIM31, IGSF10, SLIT2, RNASE9, NAMPT, ADAMTS14, AMBP, DEFB103B, WNT10B, RNLS, MATN4, DMBT1, NPPC, ERVMER34-1, C8B, UCN2, ORM2, HPR, HSD11B1L, SRPX2, RPTN, IL36RN, CFH, PGA4, SERPINC1, C1QTNF8, IGFBP3, ABI3BP, TECTA, GPLD1, PDGFA, CES5A, LCAT, RLN3, COPA, DHH, OPRPN, CA10, PSG11, CD55, TSLP, MLN, TCN1, CXCL17, ADAMTS12, RNASE4, CLPS, C1orf54, SMR3A, PROC, PSG5, CST9, MTCL2, GALP, CCN3, WFDC8, DEFB107A, RLN2, TNFSF14, FSTL5, DEFB123, FNDC1, NTF3, LGALS9, COL4A1, CD14, LAIR2, PPIA, MMP16, HPSE2, VSTM2A, DEFB105A, IGFBP7, TULP2, B3GAT1, CELA2B, FAM177A1, CALCA, SCPEP1, WNT2B, GZMA, NPC2, CD5L, SEMA3E, SCGB3A2, CFC1, CGB8, LRCOL1, EMILIN1, PNLIPRP1, FGF9, SEMA3D, SPINK8, ADAMTS20, CPA2, PGA5, PTH2, WNT16, GAS6, BRINP2, IL17F, CCL13, HCRT, NPNT, C6orf15, CRIPTO, S100A8, SEMG1, TNR, SSC4D, SCGB1D4, IL21, DSPP, NMU, COL4A2, DEFB135, SFTPB, ANGPTL6, LY6K, KAZALD1, CSTL1, CEACAM16, FAM131A, CLCA1, CXCL14, SCRG1, SIRPD, UTS2, SST, DEFB128, LEAP2, CFHR4, INHA, CCDC112, CXCL13, ANGPT1, AGRN, UCN, IL1R2, EMILIN3, OOSP3, LDLRAD2, COL2A1, PRG4, SFN, NXPH2, CCL3L3, EFNA4, LAMA3, ADGRF1, TFF2, CST4, C1QL1, LCN8, PATE2, GH1, TLL1, NMS, TNFRSF6B, PATE1, SERPING1, FGL1, BCHE, PGA3, ANGPT2, F13A1, HAMP, FGF3, WDR25, SAA4, CCL4, WFDC12, INSL3, VWC2, DPT, SFRP4, SPAG11B, VCAN, CBLN3, WFDC2, DEFB125, IHH, SERPINA1, RSPO1, SMPD1, ADAMTSL4, NUCB1, PCOLCE2, SPINK4, LY6G5C, PLTP, IGF1, FOLR3, TNN, FAM24A, WNT3, ELN, ST6GAL1, DAND5, F11, TIMP2, LGALS3BP, OSTN, MMP25, ANGPTL1, IFNL2, GZMM, MGAT4A, AOC1, VWF, GHRH, OSM, NAXE, UTS2B, PRSS48, DEFB127, LRP8, ADIPOQ, EPYC, WNT8A, TTR, FSTL3, COL1A1, BRINP3, DNASE1, C1QB, FGFR2, XCL1, C15orf61, OVCH2, MXRA7, IZUMO4, HTN1, F9, SAA1, SPACA7, FCRL5, GDF1, FGF10, COL10A1, OPTC, C3, CD163, VEGFB, RTBDN, ADAMTS7, PRSS16, KLK6, PRSS54, BMP3, F8, LPO, MUCL1, TGFB2, TSPEAR, DEFA5, CBLN1, ADCK1, IGFL2, GLB1L, PXDN, ITLN1, SPACA3, CRLF1, C1QTNF9, C5, PDGFC, TCN2, TIMP3, CGREF1, ZP4, SCUBE3, PGF, NID2, ADGRE5, F10, C18orf54, FBN3, F3, EMC10, CP, COL6A6, CCN1, SPOCK1, CLUL1, PRSS2, COL14A1, CX3CL1, KLK7, DKK2, DKK3, NTN1, FREM1, LUZP2, IGFBP4, ENAM, SOST, SPINK2, DEFB130A, COL4A4, TGFB1, IFNW1, KLK2, RBP4, DKK4, TNFSF13B, TAC4, METRNL, PTEN, OLFML1, VASN, C1QTNF1, SLURP1, RBP3, CAMP, OLFML2B, IL1RN, DCD, COL28A1, EPGN, ESM1, APLN, PLA2G5, CCL25, ADAM9, FGL2, LYPD8, CXCL8, PLA1A, EFEMP2, DKKL1, NID1, FNDC7, TNFSF13, APOE, HTRA4, APOL1, IL18BP, LAMB1, AMY1B, EDDM3B, WNT8B, PAPPA, LRG1, SPINK9, DEFB105B, CELA3B, PROK1, SCUBE1, NMB, DEFB134, CA11, COL24A1, TIMP4, OGN, GLTPD2, SFTPD, PNOC, IL34, ADA2, PCYOX1L, INHBE, IL24, MFGE8, IL1A, FAM20A, DEFB104A, OTOL1, CGB5, IL37, RNASE6, WFDC13, CTF1, CSF1, IL27, SMOC1, PPBP, ITIH5, OAF, VMO1, ARTN, FST, IL19, TNFRSF11B, IFNA6, METTL24, IGFBP2, CNBD1, WFIKKN1, NPPB, LYZ, EDN3, TGFA, CST11, ITIH3, NHLRC3, HABP2, GIP, FCMR, ISM1, CPZ, FUCA2, ENHO, PAMR1, HPSE, DEFB115, CLEC3A, WIF1, FGG, EFNA1, PGLYRP4, C6orf58, KLK15, LAMB4, CCDC3, COL9A2, CHADL, CLPSL1, CPN1, KIAA0319, SPON2, SOSTDC1, IL17RA, CRTAP, LEFTY1, PDCD1LG2, MFAP2, DEFB129, CTRC, PRR4, BTN1A1, RSPO4, C1QTNF5, CXCL1, MMP9, LAMC2, SVBP, HYAL1, CTSW, C6orf120, PAPLN, TAFA1, EDDM3A, LAMA2, CHRD, CPA5, XCL2, GUCA2B, CRHR2, PRB4, IFNA21, CCL1, PLGLB1, NPPA, CCL5, IL36A, FASLG, SCGB2A1, ART5, SCGB1A1, VEGFA, WNT6, COL5A2, COL1A2, FCN2, C10orf95, GDF10, CCL28, THNSL2, ELSPBP1, DEFB106B, TECTB, FOLR1, SFRP2, MXRA5, REG3G, COL6A2, PENK, CXCL10, EYS, FBLN7, LGI4, C1QTNF2, CLU, KLK10, METTL9, TNFRSF18, SCG5, SPON1, DEFB132, WFDC3, SECTM1, FGF1, CRTAC1, SPINK6, NRG4, SPINK14, ULBP2, AMELY, PRSS58, CST1, OXT, OLFML3, IL40, HLA-G, EGFL7, CT55, GDF5, PINLYP, SERPINA12, MEI1, LTBP1, IL6, VWA3A, SEMA3G, LRCH3, COLEC11, CXCL3, TNFRSF25, MMP13, PI15, EGFL8, BMP10, APOA5, WNT4, MET, C5orf46, TINAG, ARSJ, IL38, RNASE12, AZU1, C1QA, TFPI2, ATRN, CD6, IFNA17, PRSS37, TOR2A, COL5A3, FSTL4, DNASE1L3, IL16, AMY1C, DEFB119, DEFB124, OOSP2, FAM180A, CFC1B, OLFM2, GZMK, PSG6, ANG, CCL18, ZP2, OLFML2A, PGLYRP2, PODN, CGB2, IGLL1, BDNF, CTRL, TAFA3, NELL1, LAMA1, WNT2, HHLA1, ARSF, APELA, AGER, PZP, VWA2, CST7, AVP, CTRB1, LYPD6, PPIB, CDSN, AGGF1, PTPRS, HAPLN2, CST8, MST1, ANGPTL2, CUTA, COL20A1, C1orf56, CCER2, DEFB121, SERPINE1, C1R, IFNA4, TGFBR3, SPRING1, FREM3, ALKAL1, VWC2L, CCL2, NTN5, INHBC, ZG16B, SPOCK3, PAM, APOC2, TGFB3, ENPP1, ITIH4, COL9A1, ECM2, MYOC, ADAMTS1, VWA7, THBS3, PLA2G2A, COL11A1, LIPM, NPTX2, BMP6, FGF17, BMP15, C1QL4, THSD4, BPI, OTOS, IL12B, SEMA3C, SERPINA4, AOC3, CARTPT, ADAMTS17, ISG15, CELA3A, F13B, MSTN, COL7A1, PLAT, TAFA5, MDK, CELA1, CCL27, HGFAC, CSF2RA, MAMDC2, NPW, AFP, LOXL1, BPIFB1, COL4A5, DEFA6, RSPRY1, DPP4, GRN, TAC1, FMOD, ABO, HMSD, CXCL12, ADAM12, TAC3, KLK13, THBS4, CFHR5, VWDE, PLA2G12A, F7, DEFB110, SSC5D, IL1RAP, SLITRK1, TNFSF10, NCAN, LCN6, PRB3, ANGPTL8, ADAMTS5, FGF22, CGB1, LAMC3, FGA, MASP2, TLL2, GCG, C8A, MMP24, GZMB, CPA6, NTN4, IFNA2, BMP5
Column: Table_1.XLSX-Secreted_protein-Ensembl
Caption: 3L. Considering the roles of transcription factors, growth factors, ion channels and cell connections (**Supplementary Tables**)  Click here for additional data file

Paper: PMC8042216 (part 2 of 2)
